Paper: PMC10811042
Gene lists read by software from the paper's tables and supplementary files (Rummagene). Names were converted to human gene symbols, whatever the organism studied; row order is not kept.

Column: 10654_2023_1088_MOESM2_ESM.xlsx-Online_resources_Table_5_tsv-Unnamed_6
Genes (70): ADRB2 AIG1 APOE ASIC4 ASPSCR1 ATAD2B BCAS3 BCHE BMF BOP1 BTC CBFA2T3 CELSR2 CIB4 CLDN7 COL4A1 COL8A1 CREB3L1 DDX5 DENND2D DHDDS DST F5 FAF1 FAM227B FKBP4 FOXP1 FRAS1 FTO GRIN2A HMCN1 IFT38 IGF2BP2 ITGAV JAZF1 KIAA2012 LMOD1 LOX LPA LPL MCPH1 MET MMP3 MTHFSD NCOR1 NEXN OSBPL6 PARD3 PHF13 PPP6R2 PRAG1 PTPN11 QTRT1 RALGPS2 RASGEF1C RASSF3 RBMS1 REC114 SKAP2 SLC1A2 SLC2A12 SPATS2L STN1 TCF7L2 TENT4B TGFB2 USP3 VRTN VTI1A ZFP82
